Paper: PMC3991396 (part 3 of 3)
Source: Rummagene, which extracts columns of genes from supplementary tables. Genes are given as human symbols even where the study used another organism, and not in the table's order.

Column: mmc3.xlsx-Table_S2B-Unnamed_35
Caption: The resulting ME-to-condition correlation was then visualized as a heatmap (Figure 3B, summarized in **Tables S2**)  Table S2. 49 Modules Identified from WGCNA, Related to Figure 3
Genes (78): NDUFS5, ETV6, TMBIM6, EIF4G1, WRNIP1, PPM1B, TAF5, ANKRA2, DBI, HNRNPA2B1, BICRAL, PDIA6, GTF3C6, LYRM2, SF3B6, ZNF302, DDX50, CLDN15, PHF3, SND1, XRN1, GPR137, SLFN12, VMP1, DARS1, DNM1L, COX6B1, HNRNPA3, FBXL20, RSBN1, CCDC77, ZNF627, PWWP2A, KLF10, SSBP3, ATG5, CEP44, PLPBP, RALGDS, MKLN1, BCKDHA, PICALM, ZNF26, ZNF816, EIF3I, NDUFA1, SUPT4H1, TMEM128, TP53I3, GBP3, SAFB, PCGF5, TPP2, CDC42, BRD7, GOPC, GCC1, TTC31, ING1, ZNHIT3, PIGF, DCTN4, MRPL20, ZNF621, NSMAF, OFD1, TTC19, TOGARAM1, COX7A2, DCAF5, SGF29, UFC1, DMAC2L, ALKBH3, RBM12, SP4, CACYBP, BCDIN3D

Column: mmc3.xlsx-Table_S2B-Unnamed_36
Caption: The resulting ME-to-condition correlation was then visualized as a heatmap (Figure 3B, summarized in **Tables S2**)  Table S2. 49 Modules Identified from WGCNA, Related to Figure 3
Genes (69): CHRNA5, TRIM13, CCBE1, SEMA3E, PPID, ZNF394, FMC1, PSMD12, ARL16, TNFSF15, KCNH6, SHROOM4, AFMID, ZNF483, EXO5, SSU72, ZNF14, DDX51, DUSP19, NDUFV3, SNAPC5, ARFIP1, METTL21A, PIK3C3, INPP5E, ZNF549, ERAP2, CATSPER2, STX6, TMEM17, MYO3B, LRRFIP1, GDPD1, MINDY1, PDGFB, FCAR, XPNPEP3, TDP1, GGA1, BLOC1S6, HNRNPU, ZMAT3, XTBD1, EID2B, FCGR1A, YRDC, LMOD3, ZNF682, GRIPAP1, CFAP74, XRCC2, CCND3, SLC24A4, STAC, ZNF69, DHX32, TDRD1, PTGR2, SLC39A11, MBTD1, GSDMA, TMEM121B, HSD17B7, CARD6, TSPAN14, FKBP14, PPM1K, ARHGEF3, HVCN1

Column: mmc3.xlsx-Table_S2B-Unnamed_37
Caption: The resulting ME-to-condition correlation was then visualized as a heatmap (Figure 3B, summarized in **Tables S2**)  Table S2. 49 Modules Identified from WGCNA, Related to Figure 3
Genes (134): LHPP, TRIP11, PANK4, GIMAP4, MLH1, CD99, LPXN, ZNF524, SENP5, SSH3, ZNF589, POLB, COPB2, ZNF559, NRP1, ZFP90, FTSJ1, PPOX, CYP20A1, FBXO38, RABL3, C2CD2, ZFP3, KPNA1, DIAPH2, PI4K2B, NCKIPSD, OSTC, HOOK2, TTLL3, TMT1B, TCEA2, KIAA2013, ZNF581, NFATC1, TTC39C, MMP19, STARD5, CA11, CLIP2, COPB1, BCAP29, TRIO, RELCH, ACAD10, KCMF1, CHORDC1, TUBG2, LCP1, NAP1L5, ZNF616, SC5D, IGBP1, CDK5RAP1, INPP4A, LMBRD2, PSMC6, SELENOI, SLC30A6, PIDD1, SERP1, RAD17, CLEC1A, ZSCAN18, SNRPN, LCMT2, LRP8, ZNF282, AKAP7, TMCO1, NPRL2, CAPN3, SNX1, LNPEP, ALDH3B1, CNOT9, BCKDK, NARF, OSTM1, OCEL1, RNF113A, CRACR2B, HMG20A, ZNF337, STK38, PITPNB, PDE3B, FRAT2, ORAI3, XPO6, PARN, SDHAF1, DESI2, TIPRL, RDH13, TMEM165, YWHAZ, PSMA1, SEC22A, CD58, GDE1, SEC31A, SCFD1, ANKRD24, CCNYL1, PSMA3, LZTS2, DUSP11, SNAPC2, CUL4A, NUDT3, LTBP4, ANXA5, ZSCAN2, ZNF177, TSG101, CALM1, FIG4, PAN2, ZDHHC13, CPSF2, SEC61G, GNG7, TRIP4, MAP2K5, ZNF18, RALGPS1, STARD3NL, IL11RA, PIGS, PRKCSH, H4C12, FTO, NOP53

Column: mmc3.xlsx-Table_S2B-Unnamed_38
Caption: The resulting ME-to-condition correlation was then visualized as a heatmap (Figure 3B, summarized in **Tables S2**)  Table S2. 49 Modules Identified from WGCNA, Related to Figure 3
Genes (680): SSTR2, DAPP1, CRY2, FANCL, CC2D1B, PRDM1, ITPRIPL2, ZNF672, PIK3R4, ANKRD13D, DENND1C, FBXO22, PPA2, CCDC120, GAPVD1, SKIC3, TMX3, PAPSS1, MSL3, MNT, TMEM127, ZNF212, RPRD1A, EIF5AL1, INTS1, RABEP1, LEF1, WSB1, TATDN2, WASHC1, ARMC10, PSAP, BLZF1, CRCP, TBL1XR1, AASDHPPT, DYNC1I2, ASXL2, LTO1, CDCP1, ZNF787, ZC3H3, MAX, CWC25, RBM14, GABARAP, TMEM69, ZNF576, AAK1, RANBP3, ST3GAL2, NR2F6, EIF2AK4, SNAPC1, IL10, RECQL5, NR4A2, TIFAB, ASPH, SIGLEC7, PIP4K2B, SPRYD4, GMEB1, WDR73, KMT2E, RAD50, DCTD, CSNK1E, METTL3, GNPAT, ZRSR2, CDK11A, WHR1, CDK13, ENDOG, PPP6R2, ANAPC7, CHCHD3, VPS33A, H4C3, CDAN1, UNC119, CKAP5, DNAH1, RPAP3, DTNBP1, KCNJ16, OPA3, F8A1, GPN2, PDCD7, CEP290, SULT1A1, DDX17, MLYCD, WDR83, THOC2, GPATCH1, PRKRIP1, ESR1, CD7, PTPRA, PSMD13, DYNC2LI1, SNRPA, RBM41, AHR, SLC25A42, MARCHF5, SLC20A1, UBN1, STMN2, RIPOR1, SHCBP1, MGST3, SUV39H2, SIRAL2, ZUP1, ANKMY1, ORC6, RBSN, PCSK5, CIAPIN1, LIME1, GALNT3, SFXN3, SON, VHL, CORO1C, TNFSF8, PDCD4, DHX57, TENT4B, CXXC1, ZNF688, IMPACT, CLDND2, PIGK, SEC23IP, SLC4A8, DYNLL2, MED27, STX12, ZDHHC3, POMT1, VPS13B, INTS8, LAIR1, CDC42SE2, RAX2, PDSS1, EWSR1, SLC44A4, PLRG1, FCSK, PCGF6, ILKAP, ARAF, ICA1, DYNLL1, TCF4, SIRPG, PSPH, SCP2, TNK2, POLR3A, PDSS2, CDC123, MOB3A, INTS9, RPS6KB2, NOTCH1, HLTF, LDHA, APAF1, RPS27L, FAM177A1, ZFAND2B, RNF216, R3HCC1, CREB1, SRGAP3, DCAF11, ZNF652, ERCC5, RCOR3, ZNF786, CMTM4, ZNF655, TAOK1, ZNF148, ZHX1, PCLAF, SLC25A51, RRAGC, MRPL46, DRG1, SNRNP35, LYPLA1, SBF1, TSPAN31, TMEM41A, RAB4B, BTF3L4, SNAP29, URGCP, ANKRD30B, AP5M1, PUS10, ARL17A, NCOA3, MSL2, CAB39L, NFIC, E4F1, CALHM2, SSX4, TMEM88, RECQL, GAK, ZRANB1, CTTNBP2NL, LAPTM4B, MTREX, DTWD2, GEMIN5, TMEM115, LILRB1, MTF2, PRDX3, CCR6, DNAJB12, ABTB1, PPIC, SLC25A14, DCP2, TSHZ3, NCBP2, GSK3B, ILF2, NOTCH2, FASTKD3, WDR59, AP3M1, ANGEL2, RNF220, UBN2, ANAPC4, RPL7L1, USP7, FGD5, IKZF2, TRIM11, RPS6KC1, HOXB2, PFDN5, MIGA1, DCUN1D2, LSP1, ADAP1, FKTN, RHBDL2, DIP2A, MRC1, ZGPAT, SCAP, METRNL, DACT3, CNNM3, SLAMF8, EIF2B2, MYO18A, ASCC3, ZNF446, N4BP2, ITFG1, RBM39, EFNA4, CPSF4, TARS3, FEZ1, CMKLR2, CD79B, FYCO1, ADAT1, SPG7, ISG20L2, LRRC37B, YTHDF1, COPZ1, CEP95, SNN, CNOT7, BRD2, SNTB2, MRPS35, SETX, PIGB, KLHL36, NUP35, TAF1C, ADAMTS19, SPCS1, RAB3GAP1, MRPL51, ZNF664, ZNG1E, RTCA, DMC1, GRK5, PPP2R5E, OPA1, ZNF562, FUCA2, SIVA1, U2AF2, TTC8, MAP4K2, VPS29, USP36, MCM3AP, MCM8, SPIN1, PEX16, ANKRD27, SF1, TDP2, ZNF223, CSNK1D, TRIM52, BBS4, MICB, PHC1, TCAF1, ZNF160, IGFBP2, PCDHB9, PTP4A2, DHX8, CYFIP2, RNF126, RPP38, NUDT21, SLC25A34, TFAP2A, KLHL8, SS18, ICA1L, LRIG2, HNRNPR, ACP4, AGO2, PLA2G2D, LMNB1, VCF1, SPATA2L, COX19, FKBP11, RANBP6, BTN2A2, ATG10, YIPF3, ZNF653, ZNF264, SLC5A8, HAUS2, ZNF266, CERT1, ZNF383, CCS, H2BC11, CPEB3, SALL3, MSH3, CETN3, ATP6V1B2, RNF213, APOBR, LLGL1, GSDMD, TNFRSF21, BNIP1, SLBP, UBXN2A, GABPB2, YY1, TNFRSF12A, EHHADH, CD19, TWF1, UBAC2, EXD2, GOLGB1, AP1S1, ZNF557, VEZF1, ATAD1, FAM133B, NBPF20, ZBTB48, SLC17A9, SLC39A9, IL17RD, GALK2, CARD8, GJC1, HPS4, GANAB, PKN2, FHL3, GSTM3, PTGR3, MED29, RPP21, RDH5, LILRB3, RAN, HACD4, ARMCX3, SCNN1D, TRAPPC3, TRAPPC10, DFFA, TRIM38, SLC16A12, RSPO2, USP30, TAF13, POLR3C, RALB, HGS, SHQ1, ATE1, SRRD, BTBD3, TSPYL5, FKBP1A, ZNF358, BRD9, LRRC40, FCGR3B, SLC26A6, PDE4C, FAM193B, RAP1GDS1, CRNKL1, TRPM4, NAT1, EDC4, ZNF430, LPCAT1, OVGP1, UHMK1, ING4, CDKAL1, CDK8, FGA, BTBD1, TATDN3, MOSPD2, ATMIN, F2R, ENSA, ZNF660, PIGQ, WBP1, ZNF763, ATG12, INO80B, FBH1, LRCH4, NUDT15, GNS, OCIAD1, AIRE, IL18, FARSB, STRIP2, BRD1, CBS, WRAP53, JUN, GNL3L, RIPK1, EMD, SGSM2, CRHR1, NT5C3B, VPS13C, MBD4, YY1AP1, YJU2B, PPP2R2D, WIPF1, SFT2D3, SRSF9, LUC7L2, KCNMB1, MIA2, MEA1, MADD, RYBP, PIAS4, TJAP1, PRR14, DRC4, PI4KB, TSSC4, ALPP, ZNF773, ZNF211, MAGEH1, BEX4, GSN, LUC7L, ZZEF1, VRK3, EIF4A1, KIF2A, FZD7, GNAS, LMAN1, MAP6D1, LCMT1, DNAJC21, RBM10, TGFBRAP1, NFU1, MARCHF1, CPM, NPEPL1, PPIA, EML3, RBM17, LRRC47, SKI, REEP3, VAPA, LEP, CHD8, ARHGAP45, ZFP36L1, PSME4, UTP18, TUG1, DMD, ZNF700, PRMT9, DET1, ATG3, ITIH5, S1PR4, GON4L, ROCK2, TIPE1, ERAP2, TCF25, SAFB2, ESD, H3-3B, MFSD11, TDRD3, UNK, FIGNL1, ABCF1, PURG, SNAPC4, ZNF398, TOP3A, HCCS, EVI5, PLEKHA1, DSTYK, DPP7, RMND1, NANP, TRAPPC8, TRIM49, PTCD1, POGZ, AKR1D1, MAPK8IP3, WDR97, IP6K1, VASP, MACROH2A2, CD79A, PNPT1, ISCA1, MZF1, TIRAP, ECD, OSBPL2, PDS5B, TTI1, TENT5C, IL6R, SLC4A5, ZNF669, FAM135A, KRR1, ZSWIM1, ABCA4, SCRIB, NLRP8, IKBKG, ARID4B, SKIC2, GMEB2, UVSSA, PRPF40A, MRPL55, SLC35C1, GNL1, PRAME, OBI1, RTTN, CCR1, CHST12, STIMATE, SMC3, RUNX3, FOSB, U2AF1L4, TRA2A, BRCC3, DDX27, ARIH2, ITGB7, MED1, JTB, ZNF486, CSAD, DCBLD1, LRSAM1, CYB5R1, SRRM2, RABGAP1, CDK19, KARS1, RAB40C, SCAPER, STK26, EPPIN, LRFN4, PDCD2, MEF2A, HMBOX1, BTBD10, MED30, IKZF4, API5, PRCC, DCUN1D5, MEPCE, PPP2R1B, TARDBP, PDPR, RXRB, INPP5F, OPLAH, WHAMM, TOP3B, DCLRE1C, MBD6, RNF115, CSRNP1, CMC1, WDR19, RBBP4, TMSB4X, ZNF565, ATG14, DDX42, NUBPL, DNAJC19, NFATC2IP, RAD51, FRYL, EMC4

Column: mmc3.xlsx-Table_S2B-Unnamed_39
Caption: The resulting ME-to-condition correlation was then visualized as a heatmap (Figure 3B, summarized in **Tables S2**)  Table S2. 49 Modules Identified from WGCNA, Related to Figure 3
Genes (137): NHERF1, UCK2, DNAJA3, FBP1, CIDEB, SMARCC2, TNS1, ZNF564, ZNF804A, MYOF, RPGRIP1, ADHFE1, KDELR2, ZDHHC14, FADD, ALDH1A2, ZNF689, TXNIP, TSPAN4, CKS1B, TBC1D15, WWC3, LIN7A, HABP4, MGST1, SLC5A6, ZBTB4, CD99L2, ST6GALNAC4, IARS1, TMEM97, APOO, MTCH1, ANAPC10, ATXN2, RUFY1, TPRG1L, MVB12B, PPFIBP2, FGR, HELZ, TMEM45B, CMAS, VIPR1, FBXO15, BTD, GAB3, XPNPEP1, CCND1, DLAT, SPR, SSH2, SH3GLB2, OGFOD1, ATP6V0A2, MATK, DUSP22, GAL, NDST2, RCSD1, COL8A2, BMF, DAGLB, IKBKB, FANCE, SMARCD3, SPRY2, MTRF1, HSD11B1, UBA5, CPQ, WDR91, DUSP14, EPRS1, GABBR1, IFFO1, METTL1, GOT1, EGLN2, MAST3, MYOZ1, NUP188, AGO4, ZFP36, ENO1, HSPA9, FMO5, SPP1, FLNB, RASAL3, PTPN7, NEK6, CAB39, UGGT2, RBM4B, PDHX, HSF2, SIPA1, PAM16, DBNDD2, SLC16A5, GTF2H3, CCDC18, DONSON, MEFV, ZBED1, MCU, RABGGTB, ELANE, HNRNPUL1, RBL2, GRPEL2, NXPE3, XPO5, KCNN4, ZBTB9, VENTX, SH3KBP1, ABCA7, CHST14, INPPL1, P4HA2, ACTR1A, ZNF319, KHDRBS3, USO1, DCSTAMP, SLC46A3, SLC9A9, AGTPBP1, PSMA5, PHLDA3, IGFBP4, ENDOD1, WDR55, MTFP1, SLC7A1

Column: mmc3.xlsx-Table_S2B-Unnamed_40
Caption: The resulting ME-to-condition correlation was then visualized as a heatmap (Figure 3B, summarized in **Tables S2**)  Table S2. 49 Modules Identified from WGCNA, Related to Figure 3
Genes (132): ZBP1, CD53, PIBF1, AVL9, HYAL3, EDNRB, SRSF10, ZNF516, ATF1, FOSL1, PIK3IP1, MRPL39, ATP8B4, GAA, FAM120B, MTHFSD, DERL1, P2RY8, FRS3, FASTKD2, DNAJC24, ST7, DAZAP1, PPP3CA, ZNF470, TSEN34, CLIP2, RECK, ZKSCAN3, GIMAP8, RPA1, FILIP1L, SPATS2, STARD13, FOXRED2, KLHL9, AQR, ALS2, ZNF641, HSPBAP1, WDR43, KIF13B, GPR162, THADA, NIBAN2, HERC1, RBAK, PLPP6, DUSP12, ZMYND11, RGL2, ERCC8, ZNF609, TRIM68, TUBB6, RRP12, DDX21, TMEM107, VAV3, ZNF746, F5, RNF135, PLP2, PIGH, KDM5D, CMKLR1, ZNF419, CEP162, TBCCD1, CPNE1, QKI, GTF2E1, FGD3, SPATS2L, FRMD6, DNAJA4, PSIP1, TMUB2, ERGIC1, ZSCAN26, MYCBP2, HDHD3, NUBP1, SERTAD3, TAF15, NSL1, ZBTB34, CTNND1, L3MBTL3, LIG1, BBS12, WIPI2, TYK2, AP4E1, ZNF613, NGF, VCPIP1, NEDD4L, ZNF20, CEP104, CCDC14, ADD3, MRFAP1L1, ZFHX3, VDAC1, NMNAT1, MYO1A, GNL3, STRADA, EIF3J, FLVCR1, RASGRP4, ZNF366, VPS28, PROK2, NLRP2, GLRX3, ZNF823, TMEM64, ACCS, FAM111A, DNAL4, DHX36, BLVRA, SEPSECS, CD68, PEA15, UHRF2, RIOK2, ACD, CCM2, ATP6V0E1

Column: mmc3.xlsx-Table_S2B-Unnamed_41
Caption: The resulting ME-to-condition correlation was then visualized as a heatmap (Figure 3B, summarized in **Tables S2**)  Table S2. 49 Modules Identified from WGCNA, Related to Figure 3
Genes (60): SLC2A1, ATRN, BOD1, POLR2F, LRRC25, ASAP1, MTRR, TNFRSF1A, NGLY1, MED7, SULT1A2, MED25, RAC2, SRD5A1, PHYKPL, HEBP1, TNFSF13, PLEKHM1, MPEG1, GNPTAB, PTOV1, PIGP, COL23A1, EXOC3, ESYT2, G3BP2, TMEM176A, RIN2, SGPL1, TBC1D14, CD163, NAP1L4, RBP1, CAVIN3, TBXAS1, MUS81, CAMSAP1, QPCT, ZDHHC7, NISCH, TATDN1, RGL1, ISOC1, TECPR1, TMEM45A, OLFML2B, SLC23A2, P2RY6, GPSM1, SGK1, TNFSF12, RBM34, BHLHE40, NCF4, ILK, EXOSC8, NUP214, RHOG, GBGT1, ST13

Column: mmc3.xlsx-Table_S2B-Unnamed_42
Caption: The resulting ME-to-condition correlation was then visualized as a heatmap (Figure 3B, summarized in **Tables S2**)  Table S2. 49 Modules Identified from WGCNA, Related to Figure 3
Genes (153): POLR3GL, SLC61A1, PCDHGB4, GPS1, NCKAP1L, FCGRT, PRUNE2, MYO7A, CMTM1, PINK1, GLB1, DOK7, DIS3L, FCRLB, HOMER3, LGALS8, MS4A6E, NAA35, TSPAN15, LRRC45, GPR68, LONRF1, NUDT14, CHMP6, MAFF, TMEM131, SPIDR, MPP1, ANKRD28, MSC, STRN3, PEPD, SUMF1, SLC25A29, CR1, MS4A4A, TGFBR2, CD163L1, STK40, GORAB, SDS, TMEM150A, NUCB1, PFKFB2, GNPDA1, FUCA1, GPR34, SLC35E1, PTDSS2, NMT1, SPAG11A, MAFB, TRIM24, LGMN, TLR4, GRAMD4, MYO5A, ARMCX1, PIK3R2, ZFYVE26, IQCK, DAB2, TPP1, CD59, FMNL3, ANKFY1, ZNF185, TLR5, CTSK, MVB12A, SHMT1, PABIR2, FOLR2, TRAPPC1, CHMP5, SLC2A8, CCDC106, PTPRE, GAS7, NDP, IGFBP7, ASRGL1, HMOX1, CEP85, ANTXR1, TVP23B, ARHGAP4, NMRAL1, RNF130, PI4KA, DOCK8, DOK2, KCNJ8, PCCA, ERP29, MED20, CLEC7A, ABCC5, MPZL2, CLDN12, ENTR1, ERO1A, LY86, KLHDC8B, IQGAP2, PACSIN2, DNAJC8, BLVRB, SLC37A4, CFH, GRN, HOXD12, ARFGEF1, LYL1, CDC25B, TMEM86A, AP1B1, CLTA, UBQLN1, WDR70, LILRB5, ZNF503, WDR13, MFNG, HS3ST2, DISP1, RAB3IL1, RARRES1, CALM3, SNX11, TCN2, TRAPPC5, STAB1, DGCR6, HDAC4, CENPB, ADORA3, EPHX1, UBAC1, HSDL2, SELENOP, CFD, AIF1, MED16, PGAP3, CDC5L, MAP2K4, HK2, SORBS3, SUSD1, NPL, OPTN, TPD52L2

Column: mmc3.xlsx-Table_S2B-Unnamed_43
Caption: The resulting ME-to-condition correlation was then visualized as a heatmap (Figure 3B, summarized in **Tables S2**)  Table S2. 49 Modules Identified from WGCNA, Related to Figure 3
Genes (134): CYP27B1, CAPN1, ACOX3, ARPC1A, COLEC12, TXNRD2, CCNQ, CTTN, TACC3, PKD2, F8, ARHGDIB, ZMYND8, GNAI3, PAG1, RAP2A, EEF1AKMT3, NFS1, MANBAL, DPY19L1, FCN1, CNIH4, MTMR4, HPS3, CDA, AMZ2, TGFBI, GZF1, TBCB, UBE2Z, FFAR2, CELF1, ALKBH1, ERP27, TERF2IP, MYL6, YEATS2, MOSPD3, CLINT1, MCRS1, CD1D, E2F4, ASPSCR1, TIAL1, CUEDC1, NT5DC2, THOC1, PLAU, HDAC3, MKNK1, MMD, GTPBP2, F3, EPAS1, ID3, EVI5L, TAF6L, B3GNT5, PROS1, LRRC32, COMMD5, CLEC6A, GSTZ1, CSRNP2, IPO8, MBIP, SNX10, AP1M1, BCL2A1, DDB1, SLC7A6, STAU2, GAPT, TRIM69, NPSR1, RGS19, PLEK, SLC35A5, CNPY4, SPARC, EDN1, MAP3K2, ANXA6, EAF1, STK11IP, EMILIN2, PHKB, OSTF1, HPS6, SNX3, TBC1D22B, MCUB, OAZ1, NUP85, FLVCR2, HEATR5B, LRP5, TPST2, TMEM154, SWAP70, KIDINS220, HK1, NEURL3, SERPINA1, SAV1, PCGF2, CAPZA2, RCBTB2, ATP6V1E1, PHF13, PPIP5K1, SLC35F2, CORO1A, TSPAN3, RGS16, UBE2W, ATF4, ZNF331, SNCA, NCF1, GPR82, HCLS1, CCL5, ATG16L1, CD86, HOPX, NEDD9, KLF9, ACVR1B, SSPN, EAF2, SOD1, POLR1H, KLF11

Column: mmc3.xlsx-Table_S2B-Unnamed_44
Caption: The resulting ME-to-condition correlation was then visualized as a heatmap (Figure 3B, summarized in **Tables S2**)  Table S2. 49 Modules Identified from WGCNA, Related to Figure 3
Genes (73): GPRIN3, EEPD1, SLC35B4, PARP1, NEDD8, ST3GAL4, SCCPDH, HCAR2, PURA, MFSD1, HSD17B4, TSPO, PLOD1, ITGB5, ETS1, CD274, HCFC1, SLC36A1, SVBP, FIBP, DUSP5, CYB561D2, IRF1, TOM1L2, PATL1, ZNF428, RNASE2, IL15, PIN1, PPFIA4, MAPRE2, HSBP1, ASAP2, SLC68A1, CCNK, SLC25A36, SLCO2B1, ZFYVE16, BSCL2, OSGEP, CUL1, MIOS, CD300A, SMARCD1, DCBLD2, IDH1, PPTC7, RNASE1, HYCC2, DCAF12, ZNF219, PLA2G15, ABL2, TCEAL4, ADAP2, MERTK, S1PR3, HAMP, HCAR3, ABI3, CTSB, TTC38, IMPA2, TAF7, EP400, DBNL, KCNMA1, BEST1, GPBP1, LYST, HAUS7, COPS6, PARVG

Column: mmc3.xlsx-Table_S2B-Unnamed_45
Caption: The resulting ME-to-condition correlation was then visualized as a heatmap (Figure 3B, summarized in **Tables S2**)  Table S2. 49 Modules Identified from WGCNA, Related to Figure 3
Genes (443): TRADD, BTK, HNRNPUL2, SLC46A2, RNF121, ACAP1, FN3KRP, PLCB2, CELF2, RNF167, P2RX4, GOLGA2, GLRX, KREMEN2, HNRNPF, UBAP2L, NRM, SLC41A2, TNFAIP3, RAPSN, ATL2, MEI1, LPAR5, FBRS, SUPT20H, TTC7A, CHMP2A, SPATA13, PTGER4, OSBPL5, GMFG, ANGEL1, AVIL, LRP3, ZBTB49, FAM107B, ZNF12, MRI1, ENPP4, PSMF1, TRAF2, AHNAK, NTAN1, HELQ, STX2, PCBP4, DPY30, COP1, GPR84, ECHDC2, PLOD2, SLC31A2, GPX4, KYNU, UTP3, ZNF285, LYSMD2, WDR49, NUP98, MGLL, DCK, CARHSP1, P2RY2, ZNF326, MGMT, DSN1, AGAP3, ALAD, ZBTB43, CSGALNACT2, SEC23A, ZNF256, ZNF439, OSBPL1A, MAP3K6, SUV39H1, POLR2C, FEZ2, GLOD4, ENC1, HDGF, STX11, CCL13, RUSC1, PIM1, HP1BP3, SACK1H, ZBTB45, SLC11A1, CTCFL, CITED2, BAZ1A, SH3YL1, CTSH, LANCL1, CBL, BPHL, SMARCE1, SMG5, S100A4, VEGFB, TCEAL8, TRIM32, KLF4, NFE2, KLHL5, KIF16B, KCNK6, DCLRE1B, GSPT2, SLC39A1, CLP1, SLC9A1, VAMP8, VOPP1, GTPBP3, EMC9, OSBPL7, CRNN, MCFD2, NFKB2, BCAT1, TMEM163, GCNT1, GLE1, RASSF4, LY96, DHX34, TP53I13, TES, MSRB1, PAOX, TCF7L2, PLEKHA2, PER3, MIF4GD, DHFR2, PLCXD1, TIMP1, ALKBH6, IGSF6, SPART, ARPC5, ADM, SLC3A2, SESN2, HHEX, CCL18, CBFA2T2, MTMR12, PPP1R11, UPP1, TSPAN17, PLAAT3, ARHGAP15, RCBTB1, ZNF200, PLAUR, TAF2, CD44, ATP1B1, CD82, ATG4B, COMMD1, MDC1, DNMT1, CKAP2, HIP1, SOWAHC, ADPGK, ATP1B3, NICN1, PIK3R1, P2RY14, ESYT1, SNAP47, TRABD, ECHDC3, SLC66A3, PIK3C2B, NFE2L1, SLA, HADH, BAIAP2, PHF5A, PPM1H, KCNQ3, ELMO2, OXSR1, TTF1, MAN1C1, PATE2, EIF2B1, ATPAF1, RXRA, ENO2, RBPJ, NDST1, NUDT16, LPAR1, ABHD5, BRPF1, CD69, DCAKD, STX1A, ADAMDEC1, KLC1, KCTD3, GSDME, TRAPPC6A, PGM2L1, AGL, DNAJB6, RUSC2, NFKBIB, PLCG2, TPM1, GNA12, PKIA, STX4, SEMA3C, BTG3, SF3A3, GABARAPL2, ATP5IF1, FXR2, COG3, PRPS2, MAN2A1, NFAT5, USP11, SLC15A3, PMPCA, MAD2L1BP, MEP1A, PPP2R3A, KCNQ1, TMEM141, IRF5, DYNLT3, SLC1A3, TLE1, CLCF1, ARHGEF19, ZIK1, CDCA7L, MDM2, ATP6V0E2, RPS23, PTGS1, NAF1, LTN1, PIWIL4, TADA3, PIAS2, OAF, ACO1, EXOC4, MYADM, PANK1, SUSD6, SOCS4, HBEGF, SLX4, PDXK, ZNG1E, SHOC2, TMBIM1, RILPL2, BRI3BP, CCDC92, CAMK2G, ELP2, LRBA, PDE7A, PITPNC1, GK, ATG4C, PWWP2B, PTPN12, CHST13, MEX3B, PAFAH1B3, CWC15, LILRB4, KIF20B, LAT, FGL2, ALKBH8, PFDN1, APOBEC3F, FMNL2, OLIG2, RHBDD2, CDYL, ZBTB24, CIITA, PEBP1, ROGDI, PLA2G4C, PC, HACD2, THG1L, PTTG2, TSPAN32, ARF1, BNIP3, FTH1, MRPL53, LRRC41, VPS37D, SPPL2A, RACGAP1, AHCTF1, CORO2A, ESPL1, CASP3, SCN9A, ERO1B, SLC25A35, GTPBP8, ARFGEF2, ABCD3, SLC2A6, ARL6IP1, CTDSPL, TRIM6, RBMS2, RAB28, CDC42SE1, MGAT4A, ZNF791, HCFC2, ZNF77, EDEM1, ZDHHC18, PDK3, NOTCH3, ZNF23, TRAF3IP2, RAB4A, ZFYVE21, TANK, SNX25, CRYZL1, JRKL, PAQR8, PAQR4, CXCL5, ATP2A3, ZNF618, BAG4, ANKRD20A1, SS18L2, RBBP7, SMG1, TARBP2, TCEA1, ARL4A, GIMAP2, BRF2, SDC4, PLTP, SMYD3, PXMP2, NDUFB10, PRCP, ZNF254, TPK1, COASY, COX15, TRIM56, FRMD4B, KCTD10, TMEM60, AGTRAP, MTA2, VPS41, CACNA1B, ZNFX1, CASP7, ZNF24, ZCCHC17, TM7SF2, ZNF124, DXO, H2BC21, CSNK1G2, ACSL5, TPM2, PRKACB, CSNK1G3, BPNT1, CMTM7, HERPUD1, SLC22A4, LZTFL1, NUP43, ZNF654, RNF11, EIF5, FCGBP, ELOB, ABHD15, CAT, ST6GAL1, ACVRL1, TLN1, ZNF17, TTL, ZNF544, MTF1, IFNAR1, SLC22A15, MARCHF3, CPEB4, FBN2, ITPRIP, TMOD3, SLC71A1, HMGB2, ZNF34, TMED1, SCAMP4, APPL1, PPP2R3C, ZER1, SIDT2, KRT17, PSD4, ZFP69, HERC3, NSD3, DCTN3, KIF5B, HIVEP1, TMEM9B, PHYH, SRA1, DDX59, KHDRBS1, PRKCH, GSTT1

Column: mmc3.xlsx-Table_S2B-Unnamed_46
Caption: The resulting ME-to-condition correlation was then visualized as a heatmap (Figure 3B, summarized in **Tables S2**)  Table S2. 49 Modules Identified from WGCNA, Related to Figure 3
Genes (162): HLA-DRB3, BANK1, PTGER3, UPF3B, PIK3AP1, LTB, CPVL, COL24A1, ACTR2, EIF4ENIF1, NSRP1, ZNF770, CNN2, EXOC7, RNASE6, CLEC10A, TGM2, TULP4, PAK1, CLSTN1, IFT57, SLC50A1, MTHFS, CXCR2, TRIM27, TRAPPC4, ARHGAP11A, GSTO1, PKIB, BCL2, RNF217, DEXI, RDX, ENPP2, PIGC, TSC22D1, HLA-DPA1, MINDY3, CDKN2B, CCL1, ATP6V1H, CASD1, CHFR, PITPNM2, HTRA2, SMAP1, GCA, NEK3, NAAA, CCR2, FAM20C, ATF7IP2, LONP1, BCL9, VPS37A, ALAS1, WDSUB1, NSMF, LMO2, CHCHD7, ELMO1, FGD4, DIXDC1, OTUD4, CPNE3, COPG1, EXT1, CNOT12, GAS6, RGS18, DIABLO, USP37, CCL23, CTSC, ZNF443, ARHGEF6, TFCP2, KPNB1, MTRF1L, SP140L, RAB31, TMEM255B, MS4A6A, GPR160, GBE1, CD200R1, IL2RG, INPP1, BAZ1B, CAMK1D, RAI14, BMP2K, ASB8, BICD2, SRP68, ACSS2, PCSK7, CARM1, HIC2, CPT1B, KATNA1, CD2, BHLHE41, SOAT1, PANK2, SMARCA5, PICK1, HLA-DMB, MITF, CSNK2A3, NRBP2, ABR, EFCAB14, ANKRD35, RAB6A, TNIP2, GATM, CNNM4, PTGFRN, SFXN5, CES4A, SH3BP4, MOCOS, HLA-DRA, ARHGAP12, PSMA7, CD302, LRRK1, DOP1A, SNRPD3, MRPL49, CYB5A, INPP5D, GSTP1, SLC12A9, PARP6, PAAF1, AHCYL2, NDUFV2, UBFD1, PIP4K2A, CDS2, CD74, RCN1, CEBPB, SRPRA, DOCK5, SLC12A6, SPINT2, UBQLN4, NAA30, STEAP4, DIP2B, HLA-DPB1, RNF4, PEX11B, SUOX, TMEM38B, PRRG1, NUP58, TGDS, HLA-DMA

Column: mmc3.xlsx-Table_S2B-Unnamed_47
Caption: The resulting ME-to-condition correlation was then visualized as a heatmap (Figure 3B, summarized in **Tables S2**)  Table S2. 49 Modules Identified from WGCNA, Related to Figure 3
Genes (159): ZNF671, MAF, ARCN1, CNIH1, MREG, SELL, FUT4, GPBAR1, TNFRSF9, RCE1, CLDN23, ASGR2, MAPK3, CES1, CX3CR1, SNX6, TRAPPC9, BATF, WDFY2, ADRB2, CTPS2, RERE, ZNF823, SLC41A3, GRAP, AMDHD2, EPN1, ITSN1, TMEM37, TAB1, MBNL3, TPCN1, NCAM1, PBXIP1, SAMD4A, UFD1, TMEM80, WAS, SESN1, CSF3R, PRR5, DUSP3, CRYL1, APPL2, OPRL1, GALC, UBE2L3, SMAD7, CTSS, NAPRT, RB1, TP53INP1, NECAP2, FMO4, CEBPD, PGA5, KLHL12, SYNJ2BP, DELE1, SLC25A40, TPST1, NANOS3, MTM1, WLS, FAM3C, RTN3, LPIN2, CHPF, DRAM2, AK3, NCS1, IL16, TBC1D23, GTF2IRD2B, SQOR, DEPTOR, KLF2, CRTAP, UBE2J1, CASP2, ABL1, CA2, CYBRD1, ZCCHC24, REEP4, BID, NLRX1, NIPAL3, ATM, COQ8A, PARL, COBLL1, ANKS1A, RAB32, SMAD3, AKT1, PDLIM7, HLA-DOA, MTARC1, ARHGEF18, ITM2B, IQCB1, SIRPB1, SYT15, SLC40A1, ZNF467, NINJ2, ADD1, ADGRE2, CAPZB, NFKBIE, NAIP, PIP4K2C, FES, MSRB2, PEX5, TNFRSF10A, ASGR1, GIMAP5, C2, DNAJB5, ZMAT2, CALML4, PGA3, RNF125, PTP4A1, IL1RN, PHLDB1, CACNA2D3, RBP7, SLC45A4, MEF2C, MASTL, MARCKSL1, SRP54, PLCL2, PLB1, ZNF792, GLIPR2, GGA2, TESC, IQSEC2, MBP, WWP1, ZKSCAN4, SLC16A3, STK25, PHF23, AFTPH, TIMP3, PELO, TXNDC15, ABCC3, GGH, SLC30A5, PSRC1, MPPE1, FXYD6, ARNT

Column: mmc3.xlsx-Table_S2B-Unnamed_48
Caption: The resulting ME-to-condition correlation was then visualized as a heatmap (Figure 3B, summarized in **Tables S2**)  Table S2. 49 Modules Identified from WGCNA, Related to Figure 3
Genes (258): PCNT, FXN, ARFGAP2, GNPTG, TCTN1, DGAT1, DDX19B, STEAP3, PTK6, GAS2L3, SLFN5, TAPBPL, EZH2, ZNF329, AQP9, CXXC5, EXOG, SLC8A1, PSME2, SCARB1, SRSF6, NDFIP1, NFXL1, TRMT11, DCTN1, ZNF594, RRAGD, TINCR, CHN2, ZNF280D, UBR3, JAZF1, KIF3B, ITM2C, PEX1, ATP6V0A1, MGA, CDR2L, NUDT1, RFX2, SPHK1, CDK10, PLSCR3, ANAPC13, GFRA2, ARAP3, MMP9, TGIF2, EML4, AMACR, ATP2B4, ARHGAP33, NFYA, ATP1A1, ADSS2, TCEAL3, ZBED5, AP2A2, NSMCE2, CASK, TPR, SLC2A9, QPRT, IFT27, FCHO2, CHERP, SLC22A16, PPM1F, MAP7, GPX3, CD209, VAMP3, RWDD3, SFSWAP, FZD2, GSTM2, UBL7, NAA16, NOD1, MT1X, ACP2, UBA7, PRKX, NLRC4, KCTD6, IQGAP1, TFG, GLT8D1, HNRNPUL2, SNX29, HLA-DQB1, ANKRD50, FAHD2A, CCNY, RHOA, LNPK, TSFM, HOXB1, NASP, ZDHHC6, MAP3K1, MYBPH, PEF1, SYK, GPKOW, VPS37C, MED28, LAMP2, ATOSA, GLUD2, MAPK1, TIMM10B, BAG5, ACACB, MRPL57, TMEM222, IFT54, OLR1, NUDT2, TMLHE, INPP5A, PRIMPOL, INTS12, SLC39A6, PSMA6, HYLS1, ARL5A, SART3, MTMR14, SLC43A3, IL4I1, ACOX1, PDGFC, BCL2L11, SNRNP48, PDCL, FBXO3, CLEC4G, PSME1, MPST, ATOX1, ANKRD6, ANKRD9, OTUB1, FARP1, ADAMTSL4, TMEM175, ITPR1, PANX1, PEDS1-UBE2V1, DHRS1, MAP4K1, ZNF101, CD40, ASNSD1, EGR1, F13A1, RAP1GAP2, PGBD2, XYLT1, FCER2, CKAP4, PCED1B, CNTRL, ITPR3, AP4B1, HUWE1, HECTD3, FCER1A, GALT, SH3GL1, AACS, TLR7, ZYG11B, NUP153, VPS16, EFNB1, KLHL22, NOXA1, GSTM1, CLEC5A, POMGNT1, SOCS5, UBE2G1, THAP6, CNOT1, SLC35D2, DESI1, NMNAT3, GRPEL1, CERS5, ERCC2, MT2A, GPD2, CTSF, CAMSAP2, MITD1, FLAD1, TAGLN, RNF114, TNS3, GIMAP7, SRC, DPEP2, DDX56, MXD4, PNPLA7, GOLPH3L, MT1E, MT1A, PECR, MT1H, IRAG2, TRAF3, SMPD2, PTPRM, FAN1, AARS2, ASCC2, UBE3A, MFGE8, IKBKE, NRIP3, PDLIM5, ZC2HC1A, SUN2, TMEM14C, CDK14, SEC14L1, ACSS1, MT1G, KLHDC3, RBBP5, PNMA1, UXT, SLC47A1, SLC30A1, KIFAP3, TMPO, PPP1R10, LHX6, ARL4C, RILP, GALNT4, REPS2, TST, SNRNP70, PICK1, CCL15, SLC39A10, FNTB, MT1F, LRWD1, RASA3, LPAR6, KLHL26, PMM1, SLC25A23

Column: mmc3.xlsx-Table_S2B-Unnamed_49
Caption: The resulting ME-to-condition correlation was then visualized as a heatmap (Figure 3B, summarized in **Tables S2**)  Table S2. 49 Modules Identified from WGCNA, Related to Figure 3
Genes (19): RAD9A, APCS, CCDC66, KIAA0232, ZNF468, CLEC2B, CABLES2, KREMEN1, PDK1, LSM6, SETD4, UBE3B, EIF1AY, SNX13, UEVLD, STRIP1, CHURC1, EID2, RPS4Y1

Column: mmc3.xlsx-Table_S2E-Overrepresented_transcription_factors_in_IFNγ_module
Caption: The resulting ME-to-condition correlation was then visualized as a heatmap (Figure 3B, summarized in **Tables S2**)  Table S2. 49 Modules Identified from WGCNA, Related to Figure 3
Genes (143): ALX4, ATF6, TLX2, POU2AF1, PAX6, MAX, ZBTB6, FOXD3, LMO2, BPTF, EP300, RREB1, TEF, STAT5A, PPARA, CDX2, TBX5, NFKB1, NKX2-1, ETV4, CEBPA, AIRE, HLF, SP1, ESRRA, ETS1, RELA, GATA4, RARA, SETD2, XBP1, YY1, CREB1, TFCP2, SMAD1, TBXT, RORA, REL, E4F1, ZFHX3, NKX2-2, PDX1, NKX3-1, IRF2, PITX2, POU3F2, NKX6-2, SOX5, NRF1, MEF2A, IRF1, TCF4, LEF1, FOXM1, ESR1, MAF, SOX10, FOXO1, SRY, GTF2I, NFIL3, TFDP1, MITF, GLI1, FOXJ2, HES1, TFAP4, FOXO4, MSX1, NF1, CEBPD, ELF1, EBF1, NR1H3, POU2F1, PAX1, AHR, NR3C1, ATF1, EGR1, POU3F1, HNF4A, ATF3, MYC, TCF3, ATF4, RFX1, HSF1, STAT1, PPARG, HNF1A, MYOG, SMAD4, PAX5, CRX, REST, VSX2, USF1, FOXD1, VDR, PBX1, FOXP3, FOXC2, CUX1, MYB, MECOM, POU1F1, SMAD3, AR, ELK4, CEBPB, NKX2-5, ZIC1, RUNX1, TFAP2A, SP3, E2F1, BACH1, ONECUT1, ZEB1, PAX2, NR1I3, NR2F2, IRF7, TCF12, ELK1, NR2F1, HOXA3, CEBPG, SRF, TP53, NFE2, MZF1, NR1H4, SOX9, ZIC2, PAX8, ARID5B, SPI1, NFE2L2, MTF1, IRF8, RUNX2

Column: mmc3.xlsx-Table_S2H-Overrepresented_transcription_factors_in_IL4_module; mmc3.xlsx-Table_S2K-Overrepresented_transcription_factors_in_TPP_module
Caption: The resulting ME-to-condition correlation was then visualized as a heatmap (Figure 3B, summarized in **Tables S2**)  Table S2. 49 Modules Identified from WGCNA, Related to Figure 3
Genes (144): ETV4, PPARG, AR, CDX2, FOXM1, NKX2-1, NFKB1, GLI1, TBX5, MAX, ATF3, PAX8, XBP1, HNF4A, AIRE, CEBPB, POU2F1, MYB, RUNX1, EBF1, MECOM, PAX2, HSF1, ZBTB6, VDR, NKX6-2, CEBPG, LEF1, RFX1, SP1, PPARA, RARA, MYOG, SMAD3, NR1H3, LMO2, TCF3, PDX1, ESR1, IRF7, GTF2I, POU1F1, ONECUT1, MSX1, VSX2, SPI1, ALX4, IRF1, SOX5, FOXO1, HOXA3, ELF1, PAX5, SRY, MZF1, FOXD1, RREB1, FOXC2, TCF4, NKX2-2, REL, NFE2, YY1, ESRRA, NKX3-1, MITF, PAX1, NRF1, TCF12, ATF1, SOX9, TP53, TBXT, ETS1, IRF2, ZFHX3, NF1, MYBL2, NFE2L2, NR3C1, TLX2, TFDP1, ARID5B, TFAP2A, ELK4, NR2F2, SETD2, USF1, POU3F1, BPTF, E2F1, REST, BACH1, PITX2, NR2F1, RORA, IRF8, PAX6, NKX2-5, RUNX2, ATF6, TFAP4, MEF2A, ATF4, ELK1, CEBPA, NR1I3, CREB1, TFCP2, STAT1, EGR1, SMAD1, TEF, FOXP3, POU2AF1, RELA, STAT5A, ZIC1, CUX1, HES1, PBX1, FOXD3, FOXO4, E4F1, EP300, HLF, ZEB1, HNF1A, MTF1, MAF, FOXJ2, POU3F2, SRF, NFIL3, CRX, SOX10, ZIC2, CEBPD, SMAD4, MYC, SP3, AHR, NR1H4, GATA4
